Paper: PMC4951625
Source: Rummagene, which extracts columns of genes from supplementary tables. Genes are given as human symbols even where the study used another organism, and not in the table's order.

Column: BRB3-6-e00490-s001.docx-0-Table_S1_Gene_wise_summarized_status_of_SNPs_for_final_genotype_phenotype_correlation_1; BRB3-6-e00490-s001.docx-2-Table_S3_Association_of_variants_in_all_epilepsy_patients_and_epilepsy_type_subgroups
Caption: Table S1. Gene‐wise summarized status of SNPs for final genotype‐phenotype correlation. Table S2. Association of variants in all epilepsy patients and seizure type subgroups. Table S3. Association of variants in all epilepsy patients and epilepsy type subgroups. Table S4. Gene‐gene interaction results for best models among SVC and ion channel genes in all epilepsy patients and different subgroups  Click here for additional data file
Genes (19): SLC6A11, SYT1, EFHC1, GABRB3, SCN1A, ALDH5A1, CACNA1E, GRIK1, GABRG2, SYN2, SCN2A, STX1A, SNAP25, SCN1B, STXBP1, GABRA6, VAMP2, GABRA1, GRIN1

Column: BRB3-6-e00490-s001.docx-1-Table_S2_Association_of_variants_in_all_epilepsy_patients_and_seizure_type_subgroups
Genes (18): GABRA1, SYT1, GABRA6, ALDH5A1, SCN2A, SCN1B, SCN1A, SYN2, STXBP1, SNAP25, GABRG2, CACNA1E, GRIK1, EFHC1, STX1A, VAMP2, SLC6A11, GRIN1
